Source: Rummagene, which extracts columns of genes from supplementary tables. Genes are given as human symbols even where the study used another organism, and not in the table's order.

Genes (8): DMPK EXOSC3 MPZ OTUD6B PAH PEX5 SERPING1 THUMPD1
Column: ddaf132.nxml-Table_1-Likely_affected_gene_s

Paper: PMC12498279
